Paper: PMC10894237 (part 3 of 23)
Gene lists read by software from the paper's tables and supplementary files (Rummagene). Names were converted to human gene symbols, whatever the organism studied; row order is not kept.

Column: 41467_2024_45902_MOESM8_ESM.xlsx-Tab3_H3K4me3_P3FI90_v_DMSO-Unnamed_6
Genes (1550): LRIG1, ACAD11, CTTNBP2NL, SETD2, PELI2, SLC7A1, STK33, CDC34, CHID1, SLC48A1, IER5L, QTGAL, UBALD1, SPATC1L, MAP7D3, TSLIG3C, RAPGEF4, LUZP1, PRPH2, DBP, HERC5, DUSP16, S100A10, MANBAL, RBMS3, FAM131A, TGM2, HSPBP1, EBF1, WDR43, C8orf82, PDZRN3, HRAS, GREB1L, KLHL42, GARIN4, MIER2, ASPHD2, CIMIP1, FAXDC2, ITGB5, CUL9, TNRC18, SOS1, E2F1, DGKE, NDRG1, NIN, LATS2, RPL6, ZBTB35, APOL6, LOXL3, STUB1, GPR4, CFAP99, CBX7, C3orf80, VAMP2, ARID3A, MRPL40, ATG16L2, MKLN1, MSI1, RREB1, LRRFIP1, ANPEP, ASNS, ABCA4, SLC9A6, ENTPD6, FOS, DNAH6, NDST2, ANP32B, EPHB3, HECW2, CXXC5, TXNRD3, SLC25A14, GALR3, DTD1, ROBO3, CAMK1, FOXO6, LFNG, AKAP13, HAT1, CAMSAP2, LPGAT1, MATCAP1, LRRC75A, PFKFB4, KLHL22, GNGT2, ZNF517, EFNA3, FTL, SERTAD1, BMF, PNPLA2, LMOD2, ZNF45, ETV2, USP7, FAM171A1, CYP8B1, ZNF787, MAP1LC3A, C11orf52, ELMO2, ARMC9, PPP1R12C, TMEM44, GYG1, RAI1, UBE2U, OSBPL6, SIK1, KLHL8, N4BP1, SBF2, PRPF3, ZNF75A, MICAL3, FOSL1, HNRNPR, CTBP2, UBAC1, MDK, SMIM21, RBPMS2, TSPAN17, PYGO1, KANK1, WIPI2, AHDC1, RNF182, HOXC10, PABIR1, SPATA20, CTBP1, PREX1, CDH9, BAG1, GDF15, SPAG9, BAG5, SAMD11, CCNE1, SNAI1, MPPE1, ZC3H8, MAP3K2, SMO, ST6GALNAC2, HOXD9, ASS1, ASIC4, ZNRF2, YEATS4, RAB6A, MELTF, SERPINH1, PLD4, TAT, PIAS4, AZI2, MAD2L2, ELL2, ZNF398, VAC14, TIRAP, PTS, MTCH1, SCYL1, SLC1A7, OTUD1, TOR1B, NBPF1, AGRN, LARP6, MPZL3, MAN1C1, DPH7, TAF1B, RNF152, PGM2L1, MOB3A, SLC2A13, GMCL1, ZC3H6, ZNF425, B3GNT8, RFXAP, HERC6, TEPSIN, SLC35E1, TSC2, DRAXIN, VASH1, ZHX1, PIM1, CHFR, PLEKHA2, CDIPT, VAMP5, LMTK2, PGAP2, TDRD7, TRAPPC9, NIP7, HES1, KIF1A, PCBP4, ADAMTSL1, C12orf75, CLIP1, KCTD20, SLC2A4RG, PRPSAP1, HMGN1, HCFC2, COMMD7, AGAP2, CDON, TCF12, RIN2, PALM, DGKA, TMEM54, FOXP2, METTL26, ACOXL, TMEM268, KDM2B, H3-3B, RAB23, EPHB1, ENDOG, NBPF3, NHSL1, PUM2, ARHGAP25, CABLES1, NAA35, WWP1, MOSMO, SIRT7, ZNF782, MSANTD3, TMEM129, CARMIL1, CHD9, FOXK2, PLPP6, UVRAG, SIX5, TCEA1, GGT7, COL5A1, TUBA1C, PPM1A, FDFT1, FBXO30, LHX6, ZP3, LSM14B, NAB1, MRPL41, MPPED2, ATRX, TMEM52, C2CD4A, VPS37C, PIBF1, FEM1C, RNASET2, PDX1, GPT2, TREH, SNF8, FAM151B, COL26A1, AGAP1, SUMO2, SIM2, PDE4DIP, NCLN, TRIM36, VAT1, BBLN, KRTAP5-6, MEIS3, THRB, MPG, GPRC5B, EGLN3, DCDC2, LIMS2, PGPEP1L, HDDC2, SLC25A16, NTN3, AKT2, COL9A2, SLC12A6, SDSL, BDNF, GPLD1, LGR4, CANT1, VDAC1, KIF1B, BRD1, TEKT2, EIF5A2, ARID5A, WSB1, SSH3, CORO7-PAM16, RAC1, MTCL1, AMOTL2, PTOV1, DVL1, CERCAM, NHLH2, KIT, RAB3IP, BCAS4, HSPG2, SPPL2A, SEC24B, ANKRD53, COPRS, FCGR2A, RCN2, SERPINE1, FAM76A, TRIM11, TYW5, LPIN2, ZNF362, COL6A1, MCOLN1, FBXO3, CMAS, ALDH3B1, SPTAN1, CHST12, TYW2, DNAJA2, APBB2, MMGT1, KREMEN1, SRL, NUDT19, ZBTB44, DES, SHTN1, TRIM65, ZNRF3, PLEKHF2, CFAP144, ELOVL7, TMEM250, ADHFE1, PEX39, C2CD2, EIF5A, IRF9, HLCS, INPP5E, KANTR, PIM2, GRAMD1C, PLSCR4, AACS, KLF2, ZNF48, RTL9, ARL6IP4, ANO8, STK11, RHOBTB1, LLGL1, GPR157, SDC3, MYO1C, EMD, FCSK, EHD4, ZCCHC3, BEND7, ADAR, OTULINL, ZHX3, FASN, TRIM41, SNX24, SP1, KCNJ4, DCUN1D1, TACR3, KLHL12, CLCNKA, GABARAPL1, TWSG1, SSBP4, MTA1, CDS1, SLC25A15, VWA5B1, ALDH18A1, MAP3K21, GPI, CCDC8, RALGDS, CFAP97, KLF10, FABP3, FHIP1B, DDX60, RBBP7, SHC4, ZNF318, NCOA3, GPR61, SLC43A2, SPAG6, PERP, MLYCD, MEI1, WHAMM, EXT2, HNRNPAB, HOXB9, SQSTM1, DMTN, MIDEAS, PPARA, URM1, EFEMP1, PUSL1, PTRHD1, CHAC1, SLC16A10, RESF1, BMAL2, APLN, GPR160, TNS1, PTK2, SLC40A1, ST6GALNAC3, LCOR, ADCK2, EXOC3L4, ANGEL1, LAMP2, SPACA9, GFUS, HOXA7, CPA5, ANKRD28, KLF7, SMAP1, ZNF143, IFFO2, SGIP1, YDJC, GPAT4, FOXA2, SEC14L1, CD82, PSMG4, TLDC2, XBP1, WNT16, SMOC1, CHMP6, GSPT1, KCNC1, PPP2CA, ZNF222, FZD7, SVEP1, NUP62, ZBTB1, SFT2D3, PYGO2, TLNRD1, ZFP69B, KIAA1755, CDH4, ZNF416, CCDC57, GPR146, CYB5R3, KIF23, MED13L, GDI2, INF2, C7orf25, SLC9A5, RAB2A, NPTN, DTWD2, HERPUD1, KAT6B, CAND2, LRRC47, ADPRHL1, JMJD8, ATOSB, UBE4B, PRNP, TAF4, MESP1, LRRC37B, ZNF555, PLLP, RAP1B, SLC1A3, ZFP36, SYT11, ARL6IP1, ADCYAP1, CCDC160, COA6, PNPLA7, ANXA4, ZMYND8, PTTG1IP, MCUR1, MAFA, CCDC89, MRTFA, ENDOD1, PPP2R5D, GAB2, COX4I2, CCDC125, PLCL1, ATP9B, TRIM28, GFPT1, NCOR2, PDGFRL, ACOT7, FRRS1, DCUN1D2, ZNF860, SYNC, C1QL4, ANKRD52, ZNF112, PKNOX1, NCOA7, NAA15, THSD7A, CPM, CREG1, PHETA1, IQGAP2, MYL12B, ANKRD1, SLC18B1, ZNF557, RHEBL1, RRAGD, NFATC1, SPAG8, CIC, POLE4, ANKRD33B, DYSF, TTC7B, B3GNT6, TBC1D30, MAFK, GZF1, MRAS, RAB3GAP2, CALD1, HSPA12A, FRMD3, HACE1, EXOSC6, RARG, MAP6D1, SCARB2, IRF2, ACADS, SRSF12, ODAD2, HOXC6, STOX2, PDK3, ADAMTSL5, PLTP, CCDC175, ARHGAP17, BTBD16, PPP1R37, MSX1, SPECC1, STX11, CFAP251, RASEF, DNAH5, TARBP1, LYL1, DNAJC22, TAB2, CDK17, FAM120C, ZNF221, TMEM86A, GALK2, PIM3, GREM1, UNCX, HIVEP1, FNBP1, MCOLN3, ZNF24, FBXO25, POLE, KMT5C, DCXR, OR10D3, MAZ, FBXL17, ZNF302, TMEM181, TMEM185B, MLPH, AXIN2, PTMA, SLC38A2, IPO7, LRRC58, FER1L6, NAT14, NCKAP5, ETV5, PLPPR3, ASAP2, CNP, RPL36, ZNF71, H1-0, RAB18, SNX18, ZNF358, ITPR2, SLC35E4, HOXC4, CPT1A, NAMPT, PDCD7, BCL3, HAND2, PCMTD2, LDB1, COL14A1, TSNARE1, LKAAEAR1, NFKBIA, DHX32, PLXDC1, MXD3, FRY, PAX6, WNT5B, RHBDD1, ZNF25, FYTTD1, RCE1, ROPN1L, THAP3, EHD2, SMAD1, ACVR1C, PTP4A2, DGAT1, EIF2AK1, TRAPPC14, SCARA5, SLC41A2, FBXL5, DBNDD2, CSNK1G2, TMEM184B, ATOSA, NTMT1, F2RL3, PHC2, PCBD1, SOS2, GPRIN3, ZNF783, TICAM1, CPA2, B4GALT5, ZDHHC12, SLC32A1, CITED1, PPP1R3G, KDM4B, KIF13B, MADCAM1, NUDT16, MSC, PRPH, SYDE2, CDC25B, YPEL3, NRN1, RUSC2, DUS1L, LGALS3, FBXL20, DHRS12, GALNT9, SH3BGR, INPP4A, RNF216, PRSS27, GUK1, NLRC5, THAP10, MAP2K1, STXBP6, PYGL, PCGF5, SELENOV, TOM1L1, CFAP47, MORN3, TMX4, TRAF1, SLC25A10, BMP7, SOCS5, MYRFL, SEPTIN3, CYTH3, MFSD8, TTLL9, LNX1, SLC25A42, CEBPG, CAB39, C2CD2L, ANKRD46, ADCK1, HIVEP3, TESK2, RYK, COPG2, SIAH1, SPATS2L, ABCA5, HDAC5, RP9, FLNA, MICALL1, AXL, HYLS1, HSP90AB1, SLC66A3, PFN4, SLC35D3, SPPL3, ZSWIM4, ABCB10, BTBD8, PPP4R4, SH2D4A, CHKA, MMEL1, RILPL2, HMGB3, ABCD3, RAB26, OTUB1, NAALADL2, SYNGR1, FKBP4, RRAS, IFNGR1, DTWD1, BRCA2, NRBP1, SMAD2, ATP6V0C, AP2S1, ZNF337, FOXO1, RASSF2, HS3ST3B1, RMND5B, CCZ1, TRIM44, PSMD4, WDR48, TOM1L2, SAP130, FOSB, GRK7, KLF5, TLCD5, TGFBR1, IZUMO1, ZBED4, SLC25A1, GEM, ZBTB7B, MACF1, TMEM100, RABGGTA, C8orf58, JOSD1, PFKFB3, ASPH, SKI, ULK2, MED16, MINDY1, MKNK2, PEX6, SECISBP2, MTM1, SLC44A1, TBC1D16, ATP2A3, YJU2, CDIN1, CALCR, SP110, PPDPF, URGCP, INPP5F, ARHGAP44, CLTB, LYPD1, EIF3B, SMKR1, ZFP90, NUAK1, CUEDC1, P3H4, ALOX5AP, ZNF528, SYPL1, FEM1B, CHN1, HIVEP2, TGFB3, SMYD2, ARG2, SERTAD2, PKIA, MKRN1, FBXO31, BCL6, GPR84, NCAPH, LRRC73, JUNB, CYS1, PDGFRB, RNF130, RIMS4, HMCN1, RALGAPB, FLYWCH1, STARD13, FZD3, TTF2, CILK1, KMT5B, GNAQ, TMED1, GXYLT1, ACADVL, FBXL14, RALBP1, CCDC9, NUP210, HPS4, IL20RA, HIF3A, DENND5B, COXFA4L2, UBE2V1, FOXJ3, PLAUR, CSGALNACT2, MAP1LC3B, NGF, YIF1B, RPL7, SOX8, ARPC2, ITGA11, DAP, NKX3-1, INTS7, SLC10A3, ZNF740, ATIC, GCNT4, INTS1, PLCD1, DDIT3, ZNF852, AP3M2, RAI14, SYNM, GAL3ST4, FBXO4, SOWAHC, ZNF790, TCTN1, TCP11L2, PLPP5, SLC35D1, DDAH1, PER2, LMO4, STING1, SNAP23, OSMR, EEIG1, SAC3D1, CRYAA, PXK, PLA2G1B, WNT10A, SLC2A12, TBX4, TRPM4, NCOA6, CARNMT1, DCP2, NSRP1, IL21R, OLFML2A, JSRP1, HSDL1, GPC4, RFESD, TMEM220, MAP3K7CL, PCK2, EIF4ENIF1, ANKRD60, BAZ2A, LONRF1, MYH9, PDLIM3, TRIM8, DCBLD2, NAGA, HPS6, STOML1, VAX1, SORT1, GALNT1, FBLN7, TSC22D3, HES4, GIT1, PLAT, ZNF217, RCAN1, NDRG3, TTC39C, CTSL, SPRY2, MLKL, PRKAR1A, CORO1C, FAM47E, ARHGAP10, DNAJB5, PJA2, FAR1, MAP2K3, NOP53, SAMTOR, RNF149, SRSF4, FOXD3, TIMM29, POU4F1, MAP3K9, UBXN2B, ACTA2, CADPS2, EPHB2, YBX3, SYT14, FOXRED2, PTBP1, ZBTB38, AK1, PLEKHH1, NEK6, SHF, RTN4RL2, NFIC, MRPL20, ANKRD9, ZNF354B, RBPMS, ZNF365, METRNL, ATP6AP1, DDB2, OR4N4, C11orf91, ORMDL3, ZBED3, HOXA9, ITSN2, ZNF665, FLT1, ZNF264, SLC30A1, MCMBP, LRRC8D, PDZD4, RXRA, KHDRBS3, PTBP3, LHB, NUB1, P2RX7, SIAH2, TXNDC11, LRRC10B, FOXL1, RFC2, IL26, SFXN3, CRISPLD2, STK17A, SPSB4, SNTB2, ADA, CLK4, PINK1, ZNF322, PTPN3, RBM47, AKTIP, HACL1, NAXE, LUZP2, SEMA6B, RDH14, TIPE1, EDF1, DEXI, GNG2, BOC, DESI2, ARFGEF3, PRRT3, DISC1, TMEM45A, FKBP9, EXOC2, ISYNA1, ZFYVE21, MKRN2, DYRK1A, LCN12, SPRY4, THNSL2, ELF2, RUFY1, FNDC9, HDAC9, RBX1, ZNF84, SLC25A43, TRIM2, SUOX, ERC1, LMNB2, LMNA, HHEX, PPP2R5B, STK32A, TMEM160, ZNF274, TTC38, B3GAT2, MINK1, TOLLIP, PALMD, TMC7, TAPBP, DOK1, B4GALT1, COL24A1, CCL21, GRB7, STN1, PPP2R5C, DSTN, RNF220, APLP2, HGSNAT, NDEL1, MFAP4, UBR2, SPATA13, TOR2A, NKX6-3, GRHL1, IARS1, CYP46A1, ZNF460, ZNF251, PYCR2, PARD3B, HNRNPA1L2, COL6A2, UNC119B, SLC16A14, RAB11FIP1, ABI3, CDH3, ZYG11A, MAMLD1, MUS81, DAZAP1, JDP2, LRRN3, LPAR1, HMOX1, PTGFRN, PER1, CTIF, IRF5, ACBD3, NIT2, PON1, SLC19A1, FBXL2, APPL2, ASAP1, PAX5, CNFN, KIAA1614, CSF1, AZIN2, SSPN, NUAK2, NKX2-4, RNF38, POGK, TEX44, CPLANE2, NEK3, RAB27A, PROC, PROS1, SS18L2, ADAM11, BACH2, TRAP1, BAMBI, SLC2A9, DUSP8, DUSP5, DMBX1, GALNT17, HP1BP3, SLC33A2, RILP, BRSK1, PODXL, EXTL1, SMPD3, COL4A4, MPZL1, RAPH1, CEBPZOS, TBC1D24, PPP1R9A, AP5Z1, NSMF, KLF6, SMAD7, KLHL17, MATN2, ANKRD37, YTHDF1, BICRA, CPSF6, MBD3, MAST2, XPO6, EFR3A, GNA13, RBFOX2, TM9SF1, NCOA1, ARID1B, ACADL, TRAF3IP2, NR4A1, FCHO2, MIS18BP1, CCDC200, MVD, DNM1, CCDC178, MTMR3, BCL7C, ATP6V0A2, SELENOO, PHF13, DNPH1, EXOSC2, ZFP41, MGST2, SH3BP4, TMCO4, TMEM143, BOK, CGNL1, ZNF565, HPS1, SYF2, LSM4, NPR1, EGR4, CALML6, DHX30, KCNMA1, SLC7A11, RALGPS2, RAMACL, TMEM145, NPRL3, VWA8, JPH2, IL20RB, SIX1, FLRT3, CCDC110, CA14, IFIT3, BMI1, ZNF500, CDK5R2, BMP8A, HMGN2, TLE3, DOT1L, SGK3, CHIT1, FAM3A, TRIM55, APBB1, NEMP2, SMURF2, ATXN10, GLIS1, KPNA2, PRR18, CPED1, ZNF385A, PHYH, TOP1, IQCE, PHF19, MRGBP, LPCAT3, BACE1, COIL, GLRX3, RETREG1, FUT4, LRRC74B, ARL10, TRAPPC10, SMPD2, RELN, UBALD2, EEIG2, ZNF12, IFI6, PIK3CD, NMI, CD300A, SLC67A2, DOP1B, NPAS1, GPR88, TM6SF1, PJVK, ARF1, DAG1, RILPL1, KLHL15, PLD6, PAX7, HMGCS2, TCN2, RAB7A, FBRS, MCCC2, COLGALT1, SCML2, MAP7, WNT2B, RBMS1, HOXD1, DNLZ, ERICH6, TRIM24, CLIP2, SNX33, UBE2Z, ELF4, EEPD1, FAM199X, FOXB2, TTLL12, P2RX4, GNA12, KSR1, CRX, ZNF300, TXN2, ARTN, TGFBRAP1, CLPTM1L, PLOD2, TPST2, CAPN5, ZFP36L2, RNF223, BSCL2, CDC20B, TIMP2, TTLL3, ARRB1, PHF3, PON2, HSPB1, SNUPN, R3HCC1, ADPRS, ZCCHC2, NIBAN2, ZDHHC18, ARHGDIA, USP9X, S100A6, DHRS3, STMND1, CDKL1, DDIT4, CDR2L, ZNF839, MCFD2, KIF7, SMAD6, DPH3, SH3PXD2A, LHPP, HELZ2, CLIP4, PGGHG, SAMD1, ATP6V0E2, KDM3A, KCTD17, OAT, ABHD12, NBR1, CBX8, MYL9, ID3, PARP3, ARRDC4, JADE1, CCIN, RHOB, CBFA2T2, ANKRD12, SNX15, GOLGA3, SMARCB1, CCAR2, RAB3A, TEDC2, LRRIQ1, P4HB, ZNF395, RIPK1, NFKB2, PKIG, CCDC180, MAGEH1, CLCN3, COA7, KLF11, TMOD2, IGFBP2, KCTD5, ZNF205, VPS4A, BORCS6, RAB3B, C17orf58, BAHD1, EMP3, PGLS, TEAD1, ERCC1, R3HDM2, ZNF879, ZMYM2, ZCCHC7, HMCES, MMD, CFAP276, VDAC3, AGPS, CDH11, ADCY9, STAT6, GATD1, CYTH1, LAPTM5, CAPRIN2, AMPD3, ECSIT, MISO1, BBC3, CCDC138, NSD1, ADGRA2, MITF, DTX4, TESK1, DNAJC18, DYM, PTDSS2, C14orf93, ZNF385C, ADGRG6, SLC45A1, CIBAR1, SLC25A30, CCDC85A, SPSB3, ASB4, SLC1A5, NEURL1, ANKRD13B, RWDD4, CRELD2, FAM13C, QTMAN, ABI2, CSTB, NFATC3, SH2D6, VPS16, PGPEP1, DLL1, XXYLT1, EEF2K, TMEM168, IQGAP1, EDEM1, SNX30, MDFIC, ABCA7, COMMD5, CCZ1B, PSIP1, VPS18, ZNF579, VCP, HTATSF1, BCO2, STRBP, DENND3, BRF1, PPP2R1B, FAM8A1, CYRIB, ROCK1, NELFB, PHACTR3, RIPOR2, PABIR3, HUNK, CNOT12, PBX1, TRIM69, NR2F6, LDAF1, CARS1, CARM1, GNB1, PCDHGC4, PARD6B, CST3, RABEP1, GCLM, GBX1, MAP7D1, SORBS3, ZNF808, DLX3, POLR2L, ZNF384, FLT3, LZTS1, RBM38, TAOK1, PHTF1, ARHGAP21, MIPOL1, ZER1, PPM1G, ROGDI, JUN, PLA2G6, NMB, MAD2L1BP, SUCLG2, ASB1, IMMP2L, MTHFD1L

Column: 41467_2024_45902_MOESM10_ESM.xlsx-Tab3_GSEA_GMT_Gene_Set-Unnamed_3
Genes (317): STBD1, PMEPA1, GBE1, ARHGAP9, LRBA, ALDH1A1, TFRC, CDH16, HHIP, MECOM, CNNM2, SOX4, MAPK7, FGF9, ALK, TNFAIP3, APC2, ADO, PGK1, GREB1, DHRS3, DDIT4, RPL21, TRIB3, PRPS1, PON2, AADAT, NR2F2, MYC, ABCC3, BIRC5, SSBP2, CDH13, IFNGR1, SREK1IP1, CASP9, MPC1, CD9, AAK1, GLRA1, INSIG1, ADRB1, BRCA1, CHRND, TXN, RARA, DNAJB5, LAMB3, PDPK1, ABCA13, PIK3R1, ACBD5, PLK1, DLX3, NACA, INHBB, AURKA, EFTUD2, TGFBR1, MYL2, RNF138, ANGPTL4, RAPGEF4, FNBP4, HSPA14, TRIAP1, ASS1, MSRB1, MYL1, ACADS, CSF1, ANXA1, RRAGD, DES, CASP3, FGFR4, ABLIM3, ABHD17C, LMTK1, AAAS, PDZRN3, SLC44A2, GLE1, TCIM, AMPD1, LSAMP, IFNG, ABI1, PPP1R1A, MAP1B, BEX1, ACTL6A, RASA1, ATP5PD, RGS2, ALPL, ATF4, PCNA, MAPRE3, MDM2, ACSF3, QTRT1, GJB2, ERH, GGACT, MTPN, SLC30A3, ABHD11, TFAP2B, PACSIN3, SUZ12, PTTG1, DZIP3, CEBPD, MAPK8, ASF1A, WNT4, PLOD3, ALDH1B1, NDUFA6, NDRG1, ZNF521, GINS2, GSR, ACMSD, ADD3, CD274, AMOTL2, EPB42, GBP1, PSMD14, IFITM1, TMEM100, ABCF1, KPNA6, PCDHA7, AARSD1, AFF1, FXYD5, TRIB2, IL36B, PIK3CA, ALAS2, ACSL3, MMP13, MARCHF4, CYLD, CKS1B, RPL35, AAMP, RNASE1, ASIC2, NCOR2, NPY1R, F3, SERPINB2, DLEC1, PSG4, MAN2A1, TFDP1, GTSF1, SKAP2, OAF, LEF1, CDH2, A2M, STK17B, ADISSP, TRIP10, CYP1A1, ALYREF, SSPN, TMSB4X, LGALS1, ACTA2, CCL20, SMC2, ABCA2, LGALS3, KARS1, MPHOSPH9, AURKAIP1, BBX, SLIT1, PXN, SYNJ1, POLR2H, MAGED4B, CDK2, PSMC3, ABHD2, OSGIN2, MLLT11, ADA, ABCG1, BBC3, TCF4, AKR1C2, RRM1, PIGK, COMP, MAPK10, JUNB, DOK1, ABHD3, EPHB3, PPP1R27, NTM, TCF15, H2AX, SEC61B, MYCN, HMG20B, PKIA, PTPRK, CDKN1A, ABCG8, GPR37, ACTA1, GDNF, ARHGEF2, CYB561A3, SLC19A1, L3MBTL1, ACTN4, GATA6, NSG2, ANK2, ABCA12, PPBP, ADM2, SSTR5, HRH1, SLC39A6, PABPC1, SLC6A15, FASN, SORBS3, AASS, HSD17B2, ADPRM, AKT3, ABCB6, GAA, JAG1, ACSS2, CIRBP, SIK1, SHH, FOXO6, RFLNB, TRO, PAM, COL3A1, SLC7A11, NEDD8, ACVR2B, KIAA0319L, ITPRID2, PHLDA3, SGK1, A4GALT, ACP5, SLA, PCLO, AASDHPPT, ADAM10, PLK2, ACVR1, RBM5, SLC30A7, ARID1A, AKT1, GLRA2, CD164, CDC20, ADAMTS4, STARD10, RAB4B, AARS1, A4GNT, ABAT, FADS1, BNIP3, ORC4, ELOVL5, ABCA1, TSC2, SLC14A2, ALDH1A2, ABCB10, ABCC8, CCND1, APTX, POU5F1, ZEB1, SUMO3, WEE1, SCCPDH, NDUFS3, BLOC1S2, MAL, SPATA12, ALS2, SEPTIN11, ZCCHC9, HBEGF, ASNS, QPCT, AK4, HAT1, KLK3, PTPRC, TP53BP2, ATP1B1, FBXO15, DUSP1

Column: 41467_2024_45902_MOESM10_ESM.xlsx-Tab3_GSEA_GMT_Gene_Set-Unnamed_4
Genes (323): TAGLN2, GCK, FANCE, LBH, CDADC1, HBE1, PARK7, MISP, ATP5MG, ARID5A, SEC24D, RPL35, ATP5MC3, AFG3L2, GNAS, ABCA5, AMPD2, CDC5L, SSX1, FHIT, ACTB, MUC12, IL17RC, CRX, PRDX2, MYH2, TRIB1, CA12, TMEM106B, AQR, NDE1, CA9, HLA-DOA, AMD1, ITGA2, TRIB2, BCL2, HGF, ABCE1, ADRB2, ABCC5, BAK1, LSAMP, PTTG1IP, POLE2, AARS1, XRCC6, EPB41, GMPPA, CCDC138, ACP3, SPTBN2, PIK3R3, UQCRB, NTSR1, KIFBP, HOXA6, CLIC4, PRSS2, RASA2, REEP1, ARFGEF3, ARFIP2, TNFRSF12A, ABCB5, INHBE, AAMP, HERPUD1, DAPK1, IGF1, PSMD8, GJA5, ESRRG, CARHSP1, SPRY4, CXCL5, HES7, MXRA5, TNNC2, ST8SIA2, AFAP1L1, FERMT2, SIX1, UBE2T, CSF2, AMT, CHAF1A, TGIF2, CDKN1C, EXOSC8, SMS, COQ9, ITGAM, KRT19, PITX1, FSCN1, TOP2A, PKP4, GNA13, LLGL1, CDKN2A, MKI67, MEF2C, ECE1, THBD, CDC23, ACACA, ATRX, ATP11C, PDGFRA, AGA, TNNI2, ASNS, CDKN1A, ACAD10, HSD17B2, G3BP2, HMGCS2, PSMD14, ABCC4, PSMD11, ALK, GRK3, FHIP2A, CCNA2, IGF2R, DSCC1, MYOM2, H3C4, PPOX, UBE2H, MBD2, DUT, CDH4, SETBP1, ECT2, BGLAP, ABI3, ABCA2, ADAM15, ANK3, PIPOX, MRTO4, SMAD7, FZD8, BCL2L10, NSD2, DDX60, CEACAM5, NODAL, EYA2, TK1, ABCC3, NDRG1, FABP7, GCNT3, SPRY2, DIS3, FBXO3, CLASP1, KCNN3, ABAT, ADM, ACVR1B, TUBA1C, CDK7, MEGF10, CD99L2, ABHD3, P4HA1, FDXR, ADAMTS1, PRAME, CASP9, UBE2I, SKI, ACYP2, AKT2, BTG2, ANKRD1, MAN1A2, RGPD4, BTK, ACSL3, AKR1B10, DNAJC12, PPM1D, KLK2, HK2, ABTB2, PRRC2C, TP53, CKAP2L, PDZK1, UBE2D3, S100A9, ISG15, ALG13, ACTA1, BUB1B, MAGI2, ARID1A, BAMBI, TCF4, ADAMTS6, CASP8, SVIL, SERPINB9, GSR, SFN, COL5A2, EEF1D, FGF1, OSTM1, MRPL30, CTNNB1, CILK1, KLF10, PADI1, MGST1, ANLN, HEY2, AKAP12, AMY1C, GAB1, DCBLD2, MGARP, ZNF804A, FRAS1, HAL, HSPH1, NFATC2IP, MMP1, ADAM10, POLA2, TRIM31, SLC30A8, SMIM14, CHRNA1, ALDH1L2, PEG10, POLR2A, TTC14, ASF1A, DDIT4, ADAM23, GRB10, CXXC1, ALYREF, PTHLH, TAF4B, SMTN, ATR, E2F2, ARHGAP10, DPY19L1, TRIM50, ACSL1, KLHL13, ACCSL, CSTB, CYP1B1, PTCH1, CST7, AXL, CXCL2, PEG3, CCN1, DAZL, BNIP3, NFKB1, PPCS, A4GALT, ATF3, HMGA1, APAF1, AASDHPPT, MYL12B, AK1, CHEK1, IL6R, SCAMP1, ACTA2, ABHD14A, CSNK1D, LMOD1, BRCA2, CNOT1, AIMP2, RPL23, ABCF1, AIMP1, TBC1D10A, GAS2, GPHRB, APCDD1, WNT7A, RAP1B, CLIP1, ABLIM3, PRKN, PDK1, NUP93, HMGCS1, NDUFV3, CCNO, MT1F, HBEGF, HMGB3, ADAM12, XPC, ATF5, MYO16, TNF, OSBPL3, ALDOA, CDH3, SH3GLB1, CHODL, PRR16, LDLR, ADAMTS13, LSM5

Column: 41467_2024_45902_MOESM10_ESM.xlsx-Tab3_GSEA_GMT_Gene_Set-Unnamed_5
Genes (343): GRB2, FECH, HNRNPA2B1, ACVR1C, ACP5, PTP4A2, MPZ, NOL3, ABCF1, ACTB, NAA11, EHMT2, CSRP2, CSNK2B, MCM4, SBNO1, CHEK2, NHERF1, LST1, DFFA, KIF11, COX4I1, AGFG1, H4C14, ADHFE1, BNIP3, ALDH18A1, CAMKK2, KRT86, ARID3B, GDF15, AIFM1, ANGPTL4, TPR, NMRK1, PSMD7, CS, TALDO1, PTPRH, TXNIP, KBTBD2, ACSL3, DPY30, CCDC68, GLI3, STAT4, NDUFS5, GAGE6, CRYAB, SEL1L, AASDHPPT, SPANXA1, MICAL2, BAHCC1, CHAF1B, TNFRSF10A, ADRB2, GGT5, SORL1, CTH, CCL2, CDH15, TMBIM6, ADORA2B, CEL, CHRNG, GNB4, SDC1, E2F1, RFC4, GSTA4, MORN4, ZNF449, CHRNA4, NOL9, AXL, CIB1, ESYT2, MCL1, SPRY2, SESN1, NRCAM, NDUFS6, PSMD12, ANK3, MDM2, COL5A1, HIPK2, ADNP, ACACA, MARCHF3, ABCC5, BCL11B, AKT1, ENO1, AFAP1L2, P4HTM, SUCO, MRC2, CDCA7, OLIG2, SFN, BIN1, ASIC1, INHBA, MKI67, TIPARP, PLXNC1, NPAS4, GH1, PEG10, PYCR1, CDC6, APELA, FOXO4, RGS9BP, SF3A1, ASPH, DEF8, PBK, KDM8, CBX1, LEFTY1, MMD, SLC3A1, TGFB1, ITGB3BP, BHLHE41, RIC1, BEX2, BHMT, APC2, ACVR2B, SH3BP4, PGK2, JAG2, IL19, ABHD6, TMEM129, ADAMTSL3, LIG1, LMCD1, NGF, OTUB2, DEPP1, CXCR4, SFMBT2, NDUFS2, SLC26A11, SLC30A9, SLC39A6, SLC38A9, ARK2C, ADAM28, CYP1B1, ITM2B, SH3D19, PLA2G4A, SH2B3, ZNF629, RTEL1, ANK2, POLR2G, ABCB10, STC2, CDKN2B, ACYP1, LEPROT, TRIB1, H4C2, BAG5, AURKA, ICOSLG, BMAL1, PEX19, F11, TNFAIP3, BLZF1, HNRNPR, MTMR8, MYH1, CRIM1, IGBP1, TMEM97, HNRNPM, ACTL6A, ANK1, CCP110, CALR, CRABP1, PREB, PARN, CNNM4, AADAC, GPRC5A, FFAR3, ACKR3, CDC27, ABCA8, XPO1, SNCA, LIF, ABCA1, PLEK2, ABCC9, KRT36, AASS, CDC14B, UNC45B, BUB1, CLDN23, FARS2, CNR1, ABCG1, FTCD, DCP2, AATF, IARS1, SAYSD1, IRF1, ADD2, POLB, AKR1B10, ATF7IP, CDKN2D, SPP1, ABCD4, PTS, APLP2, MYL9, RDH5, AKAP1, STOM, HMGA2, IFIT1, CLPTM1, OPA1, ARHGAP27, MATN3, MEST, CD24, ATF3, PRDX1, RPL3, ACTL7A, ZSWIM6, PSMB10, DMRT2, ARCN1, CAMTA2, TXNRD1, CX3CR1, ALPK3, FGFR3, MYH3, ITGB8, CDKN1A, ALCAM, DYNLT1, ABCB1, FGF10, ACYP2, MBNL2, SERPINB2, ETS1, SMARCB1, EXOSC6, MYL11, KDM5B, AMIGO2, TMEM138, ADRA2A, AARS1, BAX, GBE1, AMD1, ACP3, AKR1A1, AKT3, CDK9, MYL1, OLAH, OSGIN1, SSR4, EZH2, ADAMTS17, ACOT8, ABCE1, BBC3, SIDT2, CHAF1A, CHFR, DKK1, MYH14, SOSTDC1, BCL2, ANKDD1A, TOP2A, ARHGEF1, CPNE5, MYO1E, TNFSF10, CD74, OPTN, GAS2, CD55, RNF182, MT1A, SUDS3, ADAM12, RPS13, EPB41L3, ASS1, IRF4, ICAM2, ANXA1, ABLIM3, AMDHD2, H3C10, RBM19, RPS6KA6, CDC5L, CD58, UBALD2, PIM2, PSPH, RAPSN, IGFBP3, ANLN, SLC39A14, ID4, CDH11, ACTA2, SMAD7, HELLS, ARHGEF2, AP3M1, BOLA1, BARD1, UQCR11, MAP3K9, PCGF5, DDIT3

Column: 41467_2024_45902_MOESM10_ESM.xlsx-Tab3_GSEA_GMT_Gene_Set-Unnamed_6
Genes (334): SLC30A4, SLC1A7, ARHGEF3, ILK, CCN2, MCF2L2, ALDH1A3, ADAMTS5, NFKBIA, ADD3, TEX10, POLR2H, HDAC5, CCL3, HYOU1, SOD1, HMGA1, ERF, CNGB3, OTULINL, CENPE, APOE, NDRG1, ATP2C1, COBL, AARS2, CPSF4, NOS1, EPHA2, ATP11B, SGCD, ALG3, ASGR2, ADGRL2, ADAM17, SRRM1, MTMR2, ABRACL, BCAT1, ACTG2, SCD, CA12, HDAC9, ARL4A, STRBP, TOP2A, GAS2, CDKN1A, ARRB1, CCNE1, ASNS, TAS2R4, SPDL1, CHGB, ACSM3, GMFG, HEPH, AP2M1, COX7A1, KIT, PAXBP1, PKIA, AHNAK, HK2, ATM, CKS2, TP53, AKAP12, PSMD10, SRSF7, CBX5, ARL2, PCGF3, COX7C, ING3, SLBP, COL6A3, PIAS1, ARHGEF39, ELAVL2, ACOT11, COL11A1, TIPARP, SDHA, EGLN2, CD82, SAT1, ATF5, GALNT7, H1-0, TPD52, ANK3, PRR11, PKD2, AP3B2, TIGAR, ABAT, PLIN2, IFI6, H4C14, SLC1A1, APAF1, CCNB2, KIF23, TP73, LARP1, BCLAF1, ADCY3, PSEN2, ACAP1, ATF3, BLNK, CAMTA1, IDE, BPTF, HMBS, MYO6, CD81, BAX, PEG3, PRDX2, ADAP1, GGCT, CCL4, PDPK1, FNBP1, BCAP31, DCDC2, ANKRD2, RGCC, ANK2, DOCK4, AATF, JUP, AFAP1L1, NOTCH1, PIK3IP1, BMP5, ITGB1BP1, KPNA2, CHAF1B, PTGS1, ATP2A3, TNNC1, AKR1B15, OXTR, BRIX1, DHRS2, PSMB6, NBPF10, SET, ACACB, FAM174B, AR, AP2A1, ABCC1, AGAP2, IGFBP6, SYK, SEC24D, CCNK, PSMA8, MARK2, ADAMTS1, DNAJC12, ASS1, TNFRSF11B, ANKFY1, ASB15, PCSK1N, QPCT, CARD10, SLC39A1, ADM, ZMIZ1, BPGM, CHEK1, TFF2, HMGB3, LIMS1, SIRT2, ABHD14B, SLC30A1, RBMS2, RARRES1, MYL4, ADH1A, ACADVL, ADCY1, ZBTB18, RPL4, ACSS1, CHIT1, FGF16, AK2, VAT1, LEFTY2, ACOT9, RPL10, CTR9, COL9A1, PLAAT3, KARS1, ACTA1, IRF1, CDC42EP2, PFKL, SELENOS, BASP1, RRP9, ACTA2, AKAP13, NFKBIB, TPI1, RELB, FOXM1, AHR, CCND1, MGP, POLR2E, SMURF2, METAP2, JPT1, INSR, CDC5L, BICC1, APOBEC1, SPOCD1, HP1BP3, NUFIP2, PEG10, GZMA, FBN1, CLPX, MTUS2, MAP1B, ERBB2, COX4I2, ANAPC1, LRRC17, CDKN1B, HEBP2, GALC, MYB, ABI3BP, CYP1A2, SFMBT2, NDUFC1, HMGCS2, DIPK1B, FN1, MYBL2, CCNG2, KIF22, SORBS1, HNRNPA1L2, MT1E, CASP8, MTOR, MAPK14, ZNF446, GAMT, CLASP2, SDHC, AGPAT5, NR2F1, ZNF185, BNIP1, PFKFB3, ABCB10, PMM1, HBEGF, SLC2A3, ACTL6A, NOL4L, CPA3, PDGFB, TNFRSF10B, TUFM, SLC16A4, LRRK2, BUB1B, TMEM209, ACVR2A, GATA2, HENMT1, CSNK1A1, CCNG1, MIS18A, TACC3, CA9, AKT3, ALS2CL, CASP7, CHEK2, ABCF2, EPHA4, SHD, NFKBIZ, CADM1, HMGCR, OSGIN1, PGK1, TSC2, ADGRB1, TRIM6, CNTNAP3, DDB2, ACTB, IER2, NRP1, RPL3L, ADCY6, AGRN, MUC3A, ARHGAP29, TNF, RAP1A, PRIM2, MICAL2, AMMECR1, MIPOL1, H2AC6, MMP7, ABCG2, EXOSC4, NDUFA11, ACTL7B, ARID3B, EIF2B1, WWP1, TNFRSF9, COX6A1, CSF1R

Column: 41467_2024_45902_MOESM10_ESM.xlsx-Tab3_GSEA_GMT_Gene_Set-Unnamed_7
Genes (338): GNAS, MTUS1, ALOX15B, SMG1, COX7A1, ANKRD27, ODF2, CDC42EP5, CA2, TRAF3IP3, RNASET2, CDC6, MT1M, CENPA, PGK1, COX4I1, CRABP2, CTNNA1, ACTA2, PLEKHA5, C1QTNF3, MEST, RIPK4, TMEM63A, ADAMTS1, MT2A, IL1RAP, ESYT1, SCG2, ADPRHL1, HOXC5, CEMIP, PSMD13, CCND1, GTF2H1, HIPK3, BMP5, ASTL, MYOD1, EEF1A1, ANKRD46, MARCKSL1, PEX39, MED12, ABI2, CKM, AMY1C, ASS1, LIPA, ATAD3A, ACLY, CAMKK2, KCNK3, B3GALT4, DROSHA, ACO1, CRIPTO, TOM1L2, CNTNAP2, EP300, SLC1A2, ABCB7, ALS2, IGF2, GNPDA1, MCM3, TGFB2, GATA4, MRTFB, NR4A3, P4HA2, LTBP1, ALDH3A1, BCAT1, ARRB2, NRCAM, HDGF, CCNB1, KLHL21, ZNF84, CCL3L3, SMURF1, TNFAIP3, RPS13, CITED2, SUPT6H, EDEM1, ALDOA, COL1A1, GPM6B, CAPN8, CRYBG2, RPL31, KIF14, AP1S2, PSME4, AP3B2, CTH, SNX5, ATP5ME, MAP2, FBXO4, WASHC4, CPS1, SEC23IP, ADCY1, ACSM3, FCER1G, FGF17, LIN7A, GREB1, CEBPG, NRIP3, BCL7A, REG1B, DDOST, PLK2, CHKB, ALCAM, CDK2AP1, NDUFS4, MCM4, ACTL6A, ITGA3, AKR1B10, SIK1, SMPD3, ATP1A1, PLAU, HOXC9, KIAA0825, RAD51AP1, SF3B2, ANXA9, SPANXB1, PLXNA4, FOS, BMP1, CARM1, ST6GALNAC4, CASP1, SAP30, TFPI2, ALOX5AP, ACHE, KICS2, CCND2, IL13RA1, SLC22A3, RBP4, TRAF4, ACTC1, MARCKS, CENPU, H2BC5, AKTIP, IL11, DNAJB11, PDE6B, ACOT11, SPARCL1, ALK, PEG3, ICAM4, NELL1, SLC39A5, BIN1, GLRX, DDR1, MAFF, FBXO22, TRIM36, AHCY, PPP6R3, ABCF2, FARSA, ABCC8, TJP2, CSRP1, ST14, DKC1, POMC, SLAMF9, TNC, RARB, URAD, ADAMTS3, MYL6B, CSNK2A1, DCSTAMP, KNTC1, PCDH7, OLFML3, AKT1, AK3, CXCL10, CAPZB, GYPB, AKAP11, SETD1A, ATAD5, CRMP1, TGFA, ANK3, SOX21, TMEM158, TIMP3, APBA3, ELAVL2, TAGLN, PSMA8, ARHGAP4, UQCRC1, PRSS3, CHRNB3, BTG1, RAC1, ALDOC, DOCK10, SMG7, ZNF273, CFLAR, EIF4G2, APOLD1, FASLG, USP3, ABCE1, ABI1, TTYH3, LARS1, MGP, PDHB, GCLC, ACTL9, INPP5D, SF3B4, HIF1A, GDF15, CD48, PFKP, CLU, ASB13, SNRPA1, CDC45, DLL1, GATA1, FAS, ACP5, ATP10B, XPO1, MT3, MPP2, OSGIN1, AHI1, ESPL1, PRKN, ALDH1A3, ACVR2B, PAPOLA, TNNC1, EPHB2, PFKFB4, ARHGDIB, HDAC5, FKBP4, DUSP6, HSP90B1, HTRA2, BIRC5, AKR1C1, STXBP6, EGLN3, CCNA2, CLK1, ANXA4, IRS2, AASDHPPT, TRIP6, SERINC5, H3-3A, NKAIN1, IL2RA, ANAPC5, CKS2, NPPB, TOMM34, DNMT3A, BCL7B, SIN3A, CAVIN2, BLM, MAP2K6, SLC39A11, DPP4, KDM6B, SLC24A3, EIF4B, ATF4, TMBIM6, TNNC2, ABTB2, VRK2, MMP3, POLR2J, ADNP, PES1, GPHRB, ANKRD12, B3GNT3, ETS1, ALG13, ZNF219, RAB40B, HELLS, SSX1, UTS2, AIMP2, SLC38A10, E2F1, TSSK6, C11orf96, ADM, INTS6, PLA2G7, AGFG1, IGF1, PMEPA1, ACP1, CWF19L1, TOX, TP53, LIMD2, EPB41L3, ACTN2, PNOC, IL13RA2, DAB2, BAX

Column: 41467_2024_45902_MOESM10_ESM.xlsx-Tab3_GSEA_GMT_Gene_Set-Unnamed_8
Genes (329): ZNF331, STAT1, SIDT1, CD274, BIRC5, MMP16, DCP2, CTNNB1, ERO1A, TUB, ABCB7, CDKN1C, FRMPD1, DES, KDM8, ATM, UNG, FZD7, MAGEE1, PCDH17, UGT3A2, TFPI2, MYC, ANGPTL4, MYOD1, WDR1, KDR, HIF1A, CYP4B1, AGPAT1, BEX1, MYO10, ALG13, BEND3, TCF4, PIBF1, GBX2, ANXA8L1, MCM3, BFAR, PIK3R1, GAGE4, LDHA, ADAM19, RNPS1, ACYP1, TFPI, RPL4, COL4A2, PTGS2, AVP, EPS8, AHNAK, XBP1, CCN1, HSD11B1, ENTREP3, PAWR, MYL4, MAPK9, MYO15B, ABCC5, COX7A2, ADAD1, TH, RNF40, ARF6, CCT3, ATP5MC2, AMOT, FAM120A, EIF4E, TKT, H3C14, GLRA2, ACSL3, CHM, MRTO4, IGFBP4, MC4R, SNAPC1, NR3C1, FDFT1, TRPS1, MYLK, DDIT4, ZFY, FN1, PTGIS, UGDH, GBP1, CDK2, MLLT10, FASTKD2, ADARB1, BMP6, CALR, NKX3-1, ADSS2, CAT, GLRX, HSPA1A, TNFRSF10B, ALDH4A1, DAB2, TLK2, KCNK1, POLR2F, ESRP1, PTN, CD55, JMY, NKX2-5, HIVEP2, HS3ST1, RASSF4, ACSM3, ALDH1L2, TLCD4, ETV5, AP3S1, CACNB2, FGF18, RSRP1, SEC24B, PSAP, POU4F1, ASXL2, H2BC21, CCR4, GBP2, DDR2, SERPINI1, TMEM52B, ENO2, ARHGAP5, ANKRD1, ADCY2, CXCR4, PSME3, BDKRB2, BTG1, AKAP13, AXIN2, TNNT2, DUSP15, CFAP161, MEST, SPIN4, FOS, CDK1, CD81, OVOL2, AMT, BIRC3, DLG2, STEAP3, HP1BP3, MTRF1L, SF3A1, ADH1C, VEGFA, ARHGEF2, PLXNC1, CYFIP1, ABL2, RITA1, ABCA1, DCLRE1B, SPTA1, MRPS35, ALAD, AATF, EIF1AD, CREBBP, NUDT6, AP2B1, JUN, PPP1R15A, GLYR1, TFB2M, XRCC3, CRELD2, DCTN6, MYOT, SLC39A5, GTF2H4, ADK, DNAJB1, JAKMIP2, CEACAM6, CLBA1, ANKRD27, DUSP1, NPM1, SLC30A4, PARVB, CD53, CCNA2, CFAP20DC, ACTRT1, ADCY9, PGM2L1, SLC7A5, ASAH1, LMOD1, HACD2, PHYKPL, F9, TP53AIP1, CRIM1, GALNT7, AP3D1, NAP1L1, TANK, AMPD3, PRSS2, NDUFA9, FOXG1, TIMP3, WFIKKN2, SLC7A11, MYH3, CAV1, SKP2, DNAH3, EHMT1, ANKRD28, ABHD3, VAMP2, SOX11, PROKR1, ABCE1, MSANTD4, GPT2, ERRFI1, BMP4, FOXC1, TOB1, GLDC, PPIF, SPANXA2, HPS1, DLGAP5, CELA2A, PSME4, NRP2, COL5A2, SLC39A3, CDKN3, IL1RAPL2, AFAP1, CNBP, BLVRB, AKR1B10, ALDH3A1, HDAC8, AKAP5, CDC20, AGL, ANKFY1, GFRA1, FCGR1A, MT3, PLPP5, CCNB1, ANLN, AHCTF1, RBM8A, ACVR1B, MYH10, ACTR10, CDC16, ZFP36L2, CXCL8, IL11, PAFAH1B3, MDH2, EEF1A1, BIN1, CEBPZ, CSE1L, ARPC3, PDHA1, RAN, HMGN4, MDM2, SELENOS, BAIAP2, ACE, HELLS, PSMB11, BCL7A, PKP2, BAMBI, TMEM47, WTAP, KLF4, MEOX2, SH3BP5, CTPS1, MET, ATF2, ACVRL1, BMPR2, ANP32E, TXNIP, ACTG2, ZGRF1, CD6, EZR, CPNE1, ZNF658, MALT1, PLAUR, DBH, AK1, LGMN, ERICH5, COX5B, TRPC6, ACTA2, GRIN1, CD3E, NECAP2, PRPF19, SLC10A4, ABCC3, P4HB

Column: 41467_2024_45902_MOESM10_ESM.xlsx-Tab3_GSEA_GMT_Gene_Set-Unnamed_9
Genes (344): EXOSC5, ADAM10, LDB3, MED13L, AP1S2, FOXL1, MCM4, BAIAP2, ALDOB, HMGA2, NUSAP1, ADRB3, CCDC121, ANGPTL4, FRS3, TRIP10, RIMS3, USP16, CCT4, TMSB4X, MARK3, PHEX, ACTN2, AKAP8L, BSDC1, FURIN, TMPRSS2, ELP4, CDC20, CAMK2D, XIAP, AKR1B15, APOE, CCDC85B, CYP7B1, TMSB10, SLC39A13, CANX, LAT, CD83, EDNRA, DGKA, ALDH6A1, MET, NOAZFP, ITGA1, KCNG1, SLC2A1, ANAPC11, H3C15, BAIAP2L1, NEMP1, SNRNP27, SLC6A15, ANKS6, RGS2, KIAA0319L, TNFSF9, EED, BAX, RPL13, GNG12, MDM2, DLX2, CARS1, SOX11, ACLY, CA9, CTSC, AKT1, GTF2E2, CBX3, CYTIP, ANKHD1, TRIM28, NUDT11, ATP6V1C1, MYBPC1, TNFSF10, NPW, TMEM98, DCBLD2, MCAM, NIN, PNOC, TGFB2, PGM1, RPL3L, GPX4, PSMD3, RAB33A, ALK, ANKRD37, GLRX, ATP1B1, INPP5D, FGF19, RARA, BCL2A1, BMPR2, MGMT, TOMM40L, FN1, H2AX, FASLG, ATF4, JUP, PBX2, ADAM19, CLP1, CD2BP2, DTNA, NCAM1, SOCS2, PDHA2, MAGEH1, APEX1, BOP1, SPINK1, RPS27L, SERPINB5, ACTB, PRSS16, ABCF1, CHAC1, IGF1, FOXF1, PDP1, MYCN, MYL11, ACOT13, HMGA1, POLR1D, ADH4, ATP6V1B1, TNNI2, ANK3, KRT17, CYCS, ADAM18, DDIT4, GADD45B, C2CD5, RHD, NCOR1, FOSL2, TFPI2, GIMAP5, SHCBP1, CDK4, AKAP9, IGSF3, SCN3A, RERE, PLEKHG2, SLC11A2, PTGS2, PSEN2, CEP15, CALM1, COX6A1, AMY2B, CYP26A1, AKAP10, GULP1, DMD, HSP90AB1, ANXA10, HOXD4, SRSF2, ADAD1, PRPF6, PMEPA1, AFF1, BIRC2, ETV4, PMAIP1, CD81, FAM110A, SELENOP, NRCAM, KISS1, UBQLN3, LAMC3, CD86, KIAA0319, RMC1, DCX, ENDOG, CACTIN, PYCR1, BZW1, PHTF1, HSPA1A, NDUFS4, AIRE, CAV2, ALKBH2, AP3M1, HSPA1B, RITA1, CDKN2C, ANXA3, CTXN1, CABLES1, S100P, SYBU, CXCL14, ALG3, APLNR, MYOCD, RECK, AMY2A, TRIM7, NR1D2, MEST, AFAP1, MAP2K3, EIF4G1, ACAT2, TNPO2, TUSC3, RECQL, SLC39A2, HNF4A, SLC12A6, MIA3, PSMA1, IFIT5, SKP2, ARHGEF10L, SH3BP5, ADPGK, SEC23A, CLPP, SATB2, DNMT1, CHEK1, TM4SF1, GLS2, EFNA3, SMPX, ANKRD44, UQCRC2, LRP1, ANTXR2, HAND1, RIMS2, ZNF135, MGST3, BNIP3L, ARHGEF7, GREB1, CRKL, BABAM2, AOX1, CXCL1, TBX10, CCNB2, FH, SGPP1, ALDH1A3, ABL1, PRKCB, TGFBI, ZNF574, GPR37, POLR2C, AHDC1, EHMT1, BIRC3, ADGRL2, UBE2T, PCNA, ACTR2, SKIL, NPTXR, SDS, ZNF141, ADM, ARHGAP26, UBQLN4, USP1, EXOSC9, CXCL8, GRK3, ARID5B, PROM1, ZFP36, HSP90AA1, UNC5C, MSMO1, NAP1L2, RPA3, MYO9B, TAF9, NANOG, KMT5C, GNAS, DAPP1, CADM1, BMPR1A, CTCF, H2AC1, PCOLCE, SLF1, EIF4EBP1, DMXL2, CSRP1, COL6A3, HELLS, GADD45A, CREB3, MT1B, UBE2Q2, RPL5, MT1H, HMGB3, ABCB10, AKR1B1, LRP8, MACF1, PSTPIP2, PLEK2, ADRM1, MYL4, PHGDH, AFAP1L1, EEF1B2, ARHGAP25, SOAT2, ARID5A, DNMT3A, PARVB, H1-0, CTTN, ULBP2, HSPB8, NTF3, H1-7, TNF, STEEP1, REPIN1, RCAN1
